Paper: PMC10713453 (part 2 of 2)
Gene lists read by software from the paper's tables and supplementary files (Rummagene). Names were converted to human gene symbols, whatever the organism studied; row order is not kept.

Column: 41587_2023_1747_MOESM6_ESM.xlsx-Positive_correlated_genes-Gene
Caption: aspects of retinal axon pathfinding mechanisms can be detected in retinal organoids (Supplementary Table **4**)  EPHB2 spatially correlated genes GO term enrichment analysis
Genes (111): ACTB, ADM, AEBP1, AKAP12, AKR1C3, ANXA5, ARPP21, ATP2B4, BAMBI, CALD1, CAV1, CAV2, CCND1, CCND2, CD151, CD99, CDH11, CDH23, CFI, CHPF, CHRDL1, CHST7, CHST9, CLRN1, CLU, CMTM8, CNN3, COL11A1, COL18A1, COL2A1, CRABP1, CREB5, CSRP2, CXCL12, DCLK1, DNER, EFNA1, EFNB1, EFNB2, EGR1, EGR2, EPCAM, EPHB2, FABP5, FAR2, FEZ1, FEZF2, FHL1, FOSB, FXYD6, GABRG3, GATM, HAP1, HES1, HES4, HMX1, ID4, IER2, IER5L, IFITM2, IFITM3, ISG15, LGALS3BP, LHX2, LITAF, LTBP3, MAF, MDK, MEST, METRN, MFAP2, MGARP, MOB3B, NDP, NFIA, NFIX, NKAIN4, NUDT4, OBSL1, P3H2, PALMD, PDLIM4, PHLDA1, PID1, PMEPA1, PON2, PRSS23, RAMP2, RBMS1, RCAN2, RGS10, RHOC, S100A13, SAT1, SERINC5, SERPING1, SERTAD1, SFRP2, SIX3, SOX2, SOX3, SRGAP1, SULF2, SULT1C4, TOX3, TPPP3, TRIP6, VIM, VWA1, ZFP36L1, ZFP36L2

Column: 41587_2023_1747_MOESM6_ESM.xlsx-Negative_correlated_genes-feature
Caption: aspects of retinal axon pathfinding mechanisms can be detected in retinal organoids (Supplementary Table **4**)  EPHB2 spatially correlated genes GO term enrichment analysis
Genes (94): ABCA4, AIPL1, ANKRD33, ANKRD33B, ARHGAP42, ARMC9, ARR3, C1QB, C20orf141, CABP4, CCDC141, CCDC172, CDHR1, CHRNB4, CLUL1, CNGA1, CNGB1, COBLL1, CPLX4, DOCK8, DPYSL3, EGFLAM, EMB, EYS, FAM107A, FAM135B, FMN1, FRMPD2, GABRR3, GALP, GCNT1, GNAT1, GNGT1, GNGT2, GNLY, GPR160, GREM2, GRK7, GUCA1B, GUCA1C, HCN1, HEG1, IMPG1, IMPG2, KCNB1, KCNB2, KCNV2, LMOD1, LRRC39, MAK, MAP3K19, MATK, MPP4, MXRA5, MYL4, MYO3B, NCOR2, NT5E, NTM, NXNL1, OPN1LW, OPN1MW3, OPN1SW, PAX5, PDC, PDE6A, PDE6C, PDE6G, PDE6H, PLA2G5, PLD4, PPEF2, PPP4R4, PRPH2, RAB41, RAX2, RBP3, RDH12, RHO, ROM1, RP1, RS1, RTBDN, SAG, SAMD7, SLC24A1, SLC38A5, SLC39A5, SLC6A17, TMEM244, TRPC3, TULP1, UBAP1L, WWC1

Column: 41587_2023_1747_MOESM9_ESM.xlsx-Gene_list-Unnamed_3
Caption: of 20 sections and eight organoids; Fig. 5, Supplementary Fig. 10 and Supplementary Table **7**  Multiplexed smFISH supplementary information
Genes (86): ACKR3, ADI1, ALDH1A1, ALDH1A3, APBB2, ATOH7, BAMBI, BMP7, CALB1, CALB2, CALR, CCK, CDH2, CDKN1A, CDKN1C, CDKN3, CENPF, COL1A2, COL4A2, CREB5, CRYGS, CSRP2, CTNNB1, DDC, DLG2, DLK1, DLL3, E2F1, ELAVL3, ELN, F3, FAM107A, FDFT1, FLT1, GAD2, GADD45A, GFAP, GJA1, GPC3, GPHN, GRIA2, HK2, ISL1, KIF2A, KRT18, LAMP5, LMOD1, MAP2, MAPT, MKI67, NDRG1, NEFM, NLRP1, NR2F1, NRP2, NTRK1, ONECUT1, OPN1SW, OTX2, PDE6B, PIK3R1, PLP1, POU4F2, PRDM1, PRDM13, PROM1, PRSS23, PTTG1, RBP3, S100A4, SFRP1, SLC12A5, SLC17A7, SLC38A1, SNCA, SNTG1, SPON2, STAT3, TCF4, TFAP2B, TH, TNFRSF12A, VEGFA, VSTM2A, VSX2, XIAP

Column: 41587_2023_1747_MOESM9_ESM.xlsx-Gene_list-Unnamed_4
Caption: of 20 sections and eight organoids; Fig. 5, Supplementary Fig. 10 and Supplementary Table **7**  Multiplexed smFISH supplementary information
Genes (100): ACKR3, ADI1, ALDH1A1, ALDH1A3, APBB2, ASCL1, ATOH7, BAMBI, BMP7, CALB1, CALB2, CALR, CCK, CDH2, CDKN1A, CDKN1C, CDKN3, CENPF, COL1A2, COL4A2, CREB5, CRYGS, CSRP2, CTNNB1, DDC, DLG2, DLK1, DLL3, E2F1, ELAVL3, ELN, F3, FAM107A, FDFT1, FLT1, GAD2, GADD45A, GFAP, GJA1, GPC3, GPHN, GRIA2, HK2, IGSF21, ISL1, KIF2A, KRT18, LAMP5, LMOD1, MAP2, MAPT, MKI67, NCOR2, NDRG1, NEFM, NES, NLRP1, NR2F1, NRP2, NTRK1, ONECUT1, OPN1SW, OTX2, PDE6B, PIK3R1, PLP1, POU4F2, PPIB, PRDM1, PRDM13, PRDX6, PROM1, PRSS23, PTTG1, RAB3B, RBP3, RPRM, S100A4, SFRP1, SLC12A5, SLC17A7, SLC18A2, SLC38A1, SNCA, SNTG1, SOCS3, SOX9, SPAG4, SPON2, SSTR2, ST18, STAT3, TCF4, TFAP2B, TH, TNFRSF12A, VEGFA, VSTM2A, VSX2, XIAP

Column: 41587_2023_1747_MOESM7_ESM.xlsx-Gene_list-OFFICIAL_GENE_SYMBOL
Caption: analysis to explore microenvironmental variation in RGC locations. We segmented cell neighborhoods through a 6.**5**  Apoptotic RGCs GO term enrichment analysis
Genes (47): ASNS, ATF3, ATF4, ATF5, B2M, BBC3, BTG1, CARS1, CASP3, CEBPB, CHAC1, CLIC1, CREB5, DDIT3, DDIT4, EIF1, EIF2S2, EIF4EBP1, EPRS1, GADD45G, HERPUD1, HRK, IER2, INSM1, JUN, JUND, KCNK12, KHDRBS3, LARP6, MAP1LC3B, MTHFD2, NES, PCBP4, PCP4, PHGDH, PMAIP1, PSAT1, SCG2, SHMT2, SLC3A2, STMN4, TARS1, TRIB3, UNC5B, XBP1, YARS1, ZBTB38
